Source: Rummagene, which extracts columns of genes from supplementary tables. Genes are given as human symbols even where the study used another organism, and not in the table's order.

Genes (13): RPS13, RPS15, RPS16, RPS17, RPS18, RPS19, RPS20, RPS21, RPS23, RPS24, RPS25, RPS26, RPS5
Column: ic6c03649_si_001.pdf-0-Unnamed_1

Paper: PMC13780204
